Paper: PMC6215811
Gene lists read by software from the paper's tables and supplementary files (Rummagene). Names were converted to human gene symbols, whatever the organism studied; row order is not kept.

Column: fendo-09-00642.nxml--Protein
Caption: hypertrophy and ER stress (impacted cardiac physio-pathological processes and proteins are highlighted in Figure **1**)  O-GlcNAcylated targets in the diabetic heartPhospholambanCAMKIIMHCActinaTropomyosinNav1.5NFATGATA4MEF2CSP1NDUFA9COXIVDACCPT1BDRP1OGG1FOXO1
Genes (9): CPT1B, FOXO1, GATA4, HLA-C, MEF2C, NDUFA9, OGG1, SCN5A, SP1
